Paper: PMC11832811
Source: Rummagene, which extracts columns of genes from supplementary tables. Genes are given as human symbols even where the study used another organism, and not in the table's order.

Column: MDS-40-357-s001.docx-0-Gene; MDS-40-357-s001.docx-1-Gene
Genes (6): TOR1A, THAP1, VPS16, ANO3, GNAL, KMT2B
